Paper: PMC7053149
Gene lists read by software from the paper's tables and supplementary files (Rummagene). Names were converted to human gene symbols, whatever the organism studied; row order is not kept.

Column: 12974_2020_Article_1756.nxml--Gene_name
Caption: After application of the usual arbitrary cut-off of threefold, 20 genes in TBEV-infected Uns-C, **1**  Differential expression of genes involved in the human antiviral response in unsorted cultures (Uns-C), enriched neurons (En-N), and enriched astrocytes (En-As). Up- and downregulated genes appear in bold, after application of a cut-off of 3Uns-CCXCL10MX1CCL5IFNB1OAS2CXCL11ISG15IFIH1DHX58CASP1CXCL8DDX58IL6STAT1TLR3IRF7CTSSTRIM25AIM2MYD88TNFIL15IFNA1IL12B
Genes (24): OAS2, IL12B, CXCL8, IL15, IFNB1, TNF, CXCL11, CXCL10, STAT1, IFNA1, CCL5, TRIM25, DHX58, MYD88, IL6, IFIH1, MX1, ISG15, IRF7, CTSS, CASP1, RIGI, TLR3, AIM2

Column: 12974_2020_1756_MOESM3_ESM.docx-0-Gene_symbol
Caption: matched non-infected controls. The studied genes are shown in Fig. 5a and Additional file **3**  Additional file 3. TBEV-induced antiviral response in neuronal/glial cells (PCR array data, 24 hpi)
Genes (41): IFNA1, CD40, CARD9, CXCL8, CASP10, APOBEC3G, IFNA2, TKFC, IL12A, RIGI, CXCL9, CXCL10, IL18, CD80, AZI2, IKBKB, CTSL, CCL5, IL6, CXCL11, HSP90AA1, CASP8, FOS, IFNAR1, CYLD, AIM2, IFIH1, IL15, IL1B, CD86, CTSB, IFNB1, CCL3, CTSS, CASP1, CHUK, IRAK1, DHX58, FADD, DDX3X, IL12B

Column: 12974_2020_1756_MOESM3_ESM.docx-0-Gene_symbol_1
Caption: matched non-infected controls. The studied genes are shown in Fig. 5a and Additional file **3**  Additional file 3. TBEV-induced antiviral response in neuronal/glial cells (PCR array data, 24 hpi)
Genes (42): TRAF6, NFKBIA, SUGT1, MAVS, NOD2, PYDC1, SPP1, MX1, MAPK8, STAT1, MYD88, NFKB1, OAS2, PSTPIP1, TLR3, IRF7, RIPK1, TNF, JUN, MAP3K7, MAP2K3, MAP2K1, MEFV, TLR8, PYCARD, MAPK3, MAP3K1, TRIM25, TLR7, NLRP3, TICAM1, ISG15, MAPK1, TBK1, TRADD, MAPK14, PIN1, RELA, IRF5, TLR9, TRAF3, IRF3

Column: 12974_2020_1756_MOESM1_ESM.docx-0-Gene_name
Caption: instructions. One hundred and sixty nanograms (Fig. 5) or 250 ng (Figs. 7 and **1**)  Additional file 1. Primer pairs used for qRT-PCR analyses
Genes (10): TRIM5, CXCL10, CXCL11, ISG15, OAS2, TLR3, GAPDH, IFI6, MX1, HPRT1
